Paper: PMC3668636
Source: Rummagene, which extracts columns of genes from supplementary tables. Genes are given as human symbols even where the study used another organism, and not in the table's order.

Column: cddis201384x7.xls-up-regulated_genes_SK-N-AS-Unnamed_5
Caption: Click here for additional data file
Genes (1334): AADAC AAK1 ABCA1 ABCA7 ABCA8 ABCA9 ABCC2 ABCD3 ABCE1 ABHD17C ABHD4 ABI3BP ABR ACAD10 ACAP3 ACSS1 ACVR1 ADAM12 ADAM8 ADAMTS10 ADAMTS3 ADAMTS6 ADAMTSL4 ADAP2 ADGB ADGRB1 ADGRE1 ADGRF4 ADGRG1 ADGRL4 ADGRV1 ADHFE1 ADI1 ADORA2B ADPRM ADRA1B ADTRP AEBP1 AFAP1L2 AFF1 AFM AFP AGL AGPAT2 AGRN AGT AHNAK2 AHR AIFM2 AIFM3 AIM2 AK5 AKAP3 AKAP4 AKAP5 AKR1B10 AKT1S1 ALB ALDOA ALLC ALOX5 ALOX5AP ALPK1 AMPD3 AMZ1 ANGPTL1 ANGPTL4 ANKFN1 ANKRD42 ANKS1B ANPEP ANXA1 ANXA10 ANXA2 ANXA9 AOC3 APH1B APOBEC3C APOBEC3F APOBEC3G APOC1 APOH APOL1 APOL3 APOL6 AQP3 ARHGAP18 ARHGAP20 ARHGAP6 ARHGEF3 ARL14 ARL4C ARL6IP5 ARNT2 ARSD ARSL ASB5 ASIC2 ASMT ASPH ASPHD1 ATG2B ATM ATOSA ATP1B2 ATP2A1 ATP5PB ATP6V1G3 ATP8B3 ATP8B4 ATRNL1 ATXN7L1 AVIL AVPR1A B3GALT1 BAAT BAMBI BARHL1 BAZ2B BBC3 BCAM BCL10 BCL2L10 BCL6 BCO2 BDH1 BECN1 BFSP1 BHLHE40 BHLHE41 BIN2 BIRC3 BMAL1 BMF BMP8A BPNT1 C17orf67 C19orf33 C1D C1QA C1QTNF6 C1QTNF7 C1S C1orf167 C3AR1 C5AR1 C6orf58 C8orf34 C9orf43 CA13 CA9 CAB39L CABCOCO1 CACNA1G CACNA1I CACNB2 CADM2 CADPS2 CALHM5 CAMK2D CAMK2N1 CAMSAP2 CAND2 CAPN1 CAPN15 CARD14 CARD6 CARD9 CARF CASKIN1 CASP1 CASP2 CATSPER1 CAV1 CAV2 CAVIN1 CBLN2 CBR3 CBR4 CCBE1 CCDC116 CCDC178 CCDC186 CCDC34 CCDC85A CCL26 CCN4 CCT5 CCT6B CD109 CD1D CD22 CD302 CD33 CD36 CD44 CD52 CD55 CD59 CD69 CD70 CDC42BPA CDC42EP5 CDH10 CDH15 CDH6 CDH9 CDK10 CDON CDYL2 CEACAM1 CEMIP CEP128 CES3 CFAP161 CFAP43 CFAP44 CFAP53 CFAP68 CFAP70 CFB CFHR1 CFI CGREF1 CHODL CHRNA10 CHST2 CHST6 CILK1 CISD1 CLCF1 CLDN22 CLDN4 CLEC2B CLIC2 CLIC3 CLK4 CLPTM1 CLRN3 CLSTN3 CLUL1 CMTM1 CMTM2 CNBD2 CNIH3 CNKSR2 CNNM2 CNTNAP5 COBLL1 COCH COL12A1 COL1A2 COL20A1 COL24A1 COL4A6 COL6A1 COL6A2 COLEC12 COMMD6 COP1 COPZ2 COQ10B COX6A2 COXFA4L3 CP CPB1 CPEB1 CPLX3 CPM CRB1 CREB3L3 CRELD1 CRELD2 CRH CRTC1 CRYGC CRYZ CSDC2 CSF1 CSF2RA CSNK1A1L CSNK1G3 CTSA CTSO CTSS CUL1 CUX1 CX3CL1 CXCL11 CXCL12 CXCL2 CXCL8 CYB561 CYB5D2 CYB5R3 CYBRD1 CYP19A1 CYP1A1 CYP1B1 CYP20A1 CYP3A4 CYP3A5 CYP4V2 CYP4X1 DAB2 DAPK1 DDIT3 DDO DDX4 DDX53 DENND3 DENND4C DEPDC7 DEPTOR DES DGKE DGKG DHDH DHRS2 DHRS9 DHX34 DIO2 DIRAS1 DKK1 DMGDH DMKN DMRTA1 DMTN DNAAF11 DNAAF6 DNAH14 DNAI4 DNAI7 DNAJC14 DNAJC3 DNMBP DOCK11 DOCK2 DOCK3 DOCK4 DOCK5 DOK3 DRC1 DRD4 DTNA DTX1 DUSP2 DUX4 DYNLRB2 EBF1 EDEM3 EEF1A2 EFEMP1 EFHB EGF EGLN3 ELAPOR1 ELF4 ELFN2 ELL2 ELMO1 ELN EMP1 EN1 ENPP1 ENPP2 ENPP6 EPAS1 EPB41L2 EPB41L3 EPCAM EPDR1 EPHA5 EPHX2 EPHX4 ERAP1 ERAP2 EREG ERICH3 ERICH5 ERMAP ERO1B ERP27 F2RL2 FAAH2 FAM110B FAM124B FAM167A FAM43B FAM9B FAM9C FAP FBN2 FBXO15 FBXO28 FBXO44 FBXW10 FBXW10B FBXW2 FCRLB FERMT3 FEZ1 FGF13 FGF14 FHDC1 FICD FIGN FLCN FLNA FLT1 FLVCR2 FMO4 FOSL1 FOSL2 FOXQ1 FRMD4A FRMD8 FRY FRZB FSAF1 FST FUT3 FYB2 FZD8 GAB1 GAB3 GABARAPL1 GABRB3 GAGE7 GALNT13 GARIN1B GAS7 GATA2 GBF1 GBGT1 GBP2 GBP3 GEM GFUS GIMAP2 GLDC GLIS1 GLRX GMPPA GNAL GPAT3 GPNMB GPR183 GPR68 GPRC5A GPRC5B GPRC5C GPX3 GREB1 GREB1L GREM1 GREM2 GRID1 GRIK2 GRK3 GRM8 GRTP1 GSDME GSTO2 GTF2IRD2 GUCA1C H2AC11 H2BC21 H2BC26 HAPLN1 HAS2 HBG1 HECW2 HERC5 HERC6 HEXIM1 HGFAC HHIPL2 HIP1 HLA-C HLA-DMB HLA-DPB1 HLF HNMT HOOK1 HOXA10 HOXD10 HOXD11 HPN HPSE HPX HRH1 HS2ST1 HS3ST3B1 HS3ST5 HSCB HSD17B2 HSD3B7 HSDL1 HSDL2 HSPA12A HSPA5 HSPA6 HSPB3 HSPB7 HSPB8 HTATIP2 HTN1 HTN3 HTR2B HTR3C HTR7 HYCC1 HYDIN HYOU1 ICAM1 ICE2 IFI27L2 IFIT2 IFIT3 IFNAR1 IFNE IGF1R IGFBP3 IGSF11 IKBKE IL10RB IL13 IL13RA1 IL13RA2 IL15RA IL16 IL1A IL1B IL1R1 IL1R2 IL1RAP IL1RAPL1 IL22RA1 IL2RB IL32 IL34 IL5 IL6R IL6ST IL7R INKA1 INPP1 INSL3 INSRR IPMK IQCH IQCN IQSEC2 IQSEC3 IRX3 ISG20 ITGA11 ITGA2 ITGA3 ITGA4 ITGA8 ITGAL ITGB8 ITGBL1 JADE2 JAG1 JAK3 JAKMIP2 JUP KBTBD8 KCND1 KCND2 KCNJ12 KCNJ15 KCNMA1 KCNN4 KIAA0513 KIAA0825 KIF3B KIF9 KIRREL2 KITLG KLF11 KLF4 KLHDC9 KLHL3 KLHL5 KLHL7 KLK8 KLKB1 KLRF1 KNDC1 KRT19 L1CAM L1TD1 L3HYPDH L3MBTL1 LAMA1 LAMA2 LAMA3 LAMA4 LAMB3 LAMB4 LAT2 LBX1 LCE5A LCP1 LDAF1 LDOC1 LEFTY1 LGALS3 LGALS8 LGR6 LHX6 LIMS3 LITAF LMF1 LMNA LMO1 LNPEP LONRF3 LPAR1 LPL LRFN5 LRP1 LRP10 LRP1B LRP2BP LRRC15 LRRC2 LRRC32 LRRC37A3 LRRC43 LRRC4C LRRC8E LRRN3 LTBP2 LTK LUM LURAP1L LUZP2 LY6K LY96 LYSMD3 MADCAM1 MAGEA10 MAGEA9 MAGEB2 MAGEB3 MAGEB6 MALL MAN2A1 MAOB MAP3K7CL MAP3K8 MAP4K3 MAP7D2 MAPK10 MAPT MARCHF1 MARCHF3 MATN3 MB MB21D2 MBD5 MBD6 MBNL1 MBOAT4 MBOAT7 MCF2L MCTP1 MDFIC ME1 MECOM MEF2C MEGF6 MEIS2 MET MFSD8 MGAT4C MGLL MICA MICALL2 MICB MIGA1 MIPOL1 MKNK1 MLH3 MLKL MLXIP MMP1 MMP10 MMP17 MMP2 MMP3 MN1 MON1B MORN5 MOSPD1 MOV10L1 MOXD1 MPHOSPH8 MR1 MRAP2 MRC2 MROH6 MRRF MSANTD1 MSMO1 MSN MT1E MT1F MT1G MT1H MT1X MT2A MTTP MTUS2 MUC13 MUC20 MX1 MYH2 MYH8 MYH9 MYLK MYO15A MYO18B MYO1B MYO1D MYO1E MYO5A MYO5B MYOF MYOM2 MYPN MYRFL NAA38 NALCN NAP1L2 NAP1L3 NCALD NCOA7 NDRG1 NDRG2 NDST3 NECAB1 NECAP2 NEFL NEK11 NEU4 NEURL1 NEURL3 NEUROD2 NFKB2 NGEF NIBAN1 NKD2 NLGN1 NLRC5 NLRP11 NMI NMNAT1 NMU NOD2 NOLC1 NOTCH1 NOTCH2 NOVA1 NPAS2 NPC2 NPEPL1 NPW NPY NPY1R NQO1 NR0B1 NR1D1 NR2F2 NR3C1 NRP1 NRXN3 NT5E NTF4 NTN4 NTNG2 NUCB2 NUDT11 NUP62CL NUP98 NUTM1 OAS1 OAS3 OAZ3 OLAH OPHN1 OPLAH OSBPL10 OSBPL3 OSBPL7 OSMR OTUB2 OTULINL OVOL1 P2RX7 P4HTM PABPC5 PAGE1 PAH PALM2AKAP2 PAM PANX2 PAPSS2 PAQR5 PAQR9 PARD6G PARP11 PARP8 PASD1 PBLD PCBP3 PCDH11X PCDH11Y PCDH7 PCDH9 PCDHB5 PCDHB6 PCED1B PCOLCE2 PCSK5 PCSK6 PDE11A PDE4D PDE4DIP PDE6H PDIA2 PDIA4 PDLIM5 PDZD2 PDZD7 PDZK1 PEG10 PENK PFDN4 PGBD5 PGPEP1 PHC3 PHEX PHF11 PHF20L1 PHKA1 PHLDA2 PHOX2A PID1 PIK3R1 PITPNC1 PKIB PKN2 PKP3 PLA2G4A PLAAT1 PLAAT2 PLAAT3 PLAG1 PLAGL1 PLAT PLAU PLCD3 PLCD4 PLCG2 PLCZ1 PLD1 PLD3 PLEKHG1 PLEKHH2 PLIN2 PLN PLPP1 PLPP2 PLPPR2 PLPPR4 PLXNA2 PLXNB3 PLXNC1 PNLIP PNOC PNPLA3 PODNL1 POM121 PON2 POSTN PPARG PPFIBP1 PPID PPP1R16B PPP1R36 PPP2R5A PPP3R1 PPP4R4 PPP6C PRDM1 PRDM15 PREPL PRG2 PRKAG1 PRKAR2A PRKCZ PRNP PRR15 PRR16 PRRX1 PRSS23 PRUNE2 PSAT1 PSCA PSD4 PSMB8 PSMB9 PSORS1C1 PTAFR PTCHD1 PTGER2 PTGES PTGR1 PTGR2 PTGS1 PTPRB PTPRH PTPRN PTPRR PTPRZ1 PTX3 PWWP3B PYGM QPCT QRFPR QSOX2 RAB12 RAB14 RAB39B RABGAP1L RAC2 RAD9B RAET1E RAP1GAP RAPGEF4 RASAL2 RASGRP3 RASL10A RASL11A RASSF5 RASSF6 RASSF8 RBKS RBM11 RBM23 RBMXL2 RBP7 RCOR3 RDH12 RDH13 REXO2 RFX2 RGL3 RGS11 RGS20 RGS9 RHAG RHBDF1 RHOT1 RICTOR RILP RIN1 RIPOR2 RIPOR3 RIT2 RNASE8 RNF148 RNF207 RNF213 RNF217 RNF32 RNLS ROPN1L RORB RPGRIP1 RPS3A RSPH1 RSPH10B RSPO3 RTN1 RUBCNL RUNX1 RUNX2 S100A10 S100A11 S100A14 S100A16 S100A3 S100A4 S100A6 S100P S1PR1 S1PR5 SAG SALL4 SAMD9L SAMSN1 SASH1 SAT1 SBNO1 SCG2 SCG5 SCN2A SCN3A SCP2 SDC4 SDSL SEC14L2 SEC24C SEC24D SECTM1 SEL1L SELENOI SELENOP SENP8 SEPTIN5 SERINC5 SERPINB2 SERPINB7 SERPINB8 SERPINE2 SETDB2 SETX SEZ6L2 SFRP4 SFXN3 SGK1 SGK3 SGSM1 SH2D2A SH3BGRL SH3BGRL3 SH3KBP1 SH3RF1 SHC4 SHISA3 SHISAL1 SHTN1 SIAE SKAP2 SLAIN2 SLC10A7 SLC11A1 SLC12A5 SLC12A7 SLC12A8 SLC16A3 SLC16A6 SLC18B1 SLC1A4 SLC22A15 SLC22A4 SLC22A5 SLC23A3 SLC25A20 SLC25A27 SLC27A2 SLC27A6 SLC2A13 SLC2A14 SLC2A3 SLC30A1 SLC30A3 SLC35F3 SLC37A1 SLC43A2 SLC4A3 SLC50A1 SLC67A1 SLC6A13 SLC7A11 SLC7A7 SLC9A9 SLCO1A2 SLCO1C1 SLCO2B1 SLFN11 SLFN5 SLITRK5 SLITRK6 SMAD3 SMAP2 SMARCC2 SMPD1 SMPDL3A SMPX SNAI2 SNPH SNURF SNX10 SNX33 SOX13 SOX3 SOX5 SP100 SPAG6 SPANXA1 SPANXB1 SPANXD SPARC SPATA20 SPATA31G1 SPATA4 SPDYA SPEF1 SPMIP6 SPOCD1 SPP1 SPRED1 SPTBN5 SRPX2 SSMEM1 ST3GAL5 ST8SIA5 STAM2 STAT3 STC2 STEAP1 STEAP2 STEAP3 STK10 STK31 STRIP2 STX7 STXBP6 SUCNR1 SUPT6H SVEP1 SYNE3 SYNJ1 SYNJ2 SYNM SYNPO SYNRG SYT14 SYT3 SYT4 SYT9 SYTL2 TAC1 TAFA2 TAFA3 TANGO2 TAOK3 TAP1 TAS2R60 TBC1D3 TBC1D32 TBXAS1 TCAIM TCEA3 TCEANC2 TCF12 TCHH TDO2 TDRD9 TEC TEX15 TFAP2B TFAP2C TGFBI THSD7A TIGD4 TINCR TLR1 TLR2 TLR3 TLR4 TLR6 TM4SF19 TMCO4 TMED5 TMEM106B TMEM130 TMEM131L TMEM144 TMEM156 TMEM158 TMEM184C TMEM192 TMEM259 TMEM50B TMEM59L TMEM74B TMEM89 TMPRSS15 TMTC1 TNFAIP2 TNFAIP3 TNFAIP6 TNFRSF11B TNFRSF14 TNFRSF9 TNFSF18 TNFSF4 TNIK TNKS TNNI3 TNNT1 TNS1 TNXB TOR4A TPBG TPD52L1 TPO TPP1 TPRG1L TRAF3IP2 TRAM2 TRANK1 TRIM2 TRIM46 TRIM47 TRIM5 TRIM52 TRIM54 TRIM55 TRIM58 TRIM6 TRIM9 TRIO TRMT9B TRPM2 TRPM3 TRPS1 TSC22D1 TSPAN6 TSPYL2 TTF1 TUBA4A TWIST2 TXK TXNL4B UAP1L1 UBASH3B UBD UBE2I UBQLNL UBR1 UEVLD UGP2 UGT1A6 UGT1A8 UGT2B7 ULBP2 ULK4 UPP1 UQCRB UTP25 UTRN UTS2 VAMP5 VAMP8 VAV2 VCX VCX2 VCX3A VCY VDR VGLL3 VMP1 VPS13C VWA1 VWA5A VXN WDR72 WFDC1 WFIKKN1 WNK4 WNT5A WNT6 WTAP XAGE1B XAGE2 XBP1 XG XIRP2 XKR6 XRCC3 YBX3 YWHAB ZBTB1 ZBTB38 ZBTB40 ZC2HC1C ZC3H3 ZC3H8 ZDHHC15 ZDHHC2 ZFP36 ZFPM1 ZFYVE28 ZNF114 ZNF132 ZNF141 ZNF211 ZNF215 ZNF285 ZNF302 ZNF365 ZNF385A ZNF396 ZNF404 ZNF425 ZNF429 ZNF430 ZNF432 ZNF467 ZNF493 ZNF547 ZNF555 ZNF570 ZNF582 ZNF596 ZNF678 ZNF682 ZNF738 ZNF75D ZNF783 ZNF91 ZNF99 ZNFX1 ZSWIM8

Column: cddis201384x7.xls-down-regulated_genes_SK-N-AS-Unnamed_5
Caption: Click here for additional data file
Genes (841): AARSD1 ABCB1 ABCC8 ABCF1 ABLIM1 ABTB3 ACKR3 ACOT13 ACOX2 ACVR2B ACVRL1 ADA2 ADAM22 ADAMTS19 ADAMTS2 ADAMTS4 ADAMTS5 ADAMTSL2 ADCY1 ADCYAP1 ADGRA1 ADGRB3 ADORA2A ADRA2C AGBL5 AHCTF1 AHNAK ALK ANGPT1 ANK2 ANO1 ANP32B AP1S2 APOBEC2 APOL5 ARAP3 ARHGAP24 ARHGAP9 ARHGEF26 ARHGEF28 ARHGEF39 ARID3B ARL4D ARRDC3 ARSI ASMTL ASNS ATAD2 ATF4 ATP1B1 ATP2B3 ATP6V1B1 ATP8A1 ATXN1 AXIN2 BAALC BCL11A BCOR BDKRB1 BEND4 BEX2 BICRAL BLOC1S5 BMP4 BMP7 BNC2 BPIFA3 BRF1 BRI3BP BRINP3 BTN2A1 BTN2A2 BUB3 C11orf52 C1QL1 C1QL3 C1QTNF3 C1orf210 C20orf96 C21orf58 C6orf62 C9orf72 CACNA2D2 CALN1 CAMK1 CAMK2B CAP2 CARMIL1 CATSPER3 CBFA2T2 CBX1 CCDC102B CCDC121 CCDC167 CCDC171 CCDC88A CCM2L CCNJL CD177 CD200 CD24 CD38 CD9 CD96 CDH24 CDKAL1 CDKL2 CDKN1B CDKN2D CDYL CEACAM5 CELF2 CELSR2 CENPP CENPV CEP152 CEP170 CERS3 CFAP57 CGNL1 CHD7 CHGA CHGB CHMP1B CHRFAM7A CHRM2 CHRNA1 CHST7 CIB4 CILP CIMIP1 CITED4 CLDN12 CLDN2 CLGN CLIC4 CNBP CNKSR3 CNTFR CNTNAP2 COL16A1 COL17A1 COL19A1 COL25A1 COL5A2 COL8A1 CORO6 CPA1 CPE CRABP1 CRACDL CSAG1 CSAG2 CSF3 CSMD3 CSPG5 CTH CTNNA3 CTSV CUL7 CUX2 CXADR CXCR4 CYFIP2 CYGB CYP2A6 CYTIP DACH1 DAXX DBH DCX DDC DDIT4L DEF6 DHPS DIAPH2 DICER1 DKK2 DKK3 DLC1 DLG2 DLGAP2 DLK1 DLL1 DLL3 DLX5 DLX6 DMD DMRTB1 DNAJC15 DNALI1 DNM3 DNMT3B DNPH1 DONSON DOP1B DPYD DPYSL5 DQX1 DRC11 DTNBP1 DUSP1 DUSP8 DXO DYNC1I1 E2F3 EBF3 ECEL1 ECI2 EDN3 EDNRB EEF1E1 EFNB1 EFNB2 EGFL8 EGFLAM EHMT2 EIF3A ELAVL3 ELAVL4 ELF1 ELF2 ELMOD2 EMP2 EMX1 ENC1 ENG ENO1 ENOX1 ENPP4 EPB41L4A EPHA6 EPS15 EQTN ERBB4 ERC2 ERFE ERG EXOC6 EYA1 EYA4 EYS FAM163A FAM78A FAM8A1 FANCA FARS2 FBLN2 FBP1 FBP2 FBXO43 FCN2 FGA FGD4 FGF1 FGL1 FKBP1B FKBP5 FLI1 FLOT1 FMOD FNBP1L FNDC5 FRAS1 FREM1 FRMPD1 FRMPD4 FRS3 FUBP1 FUBP3 FUT1 FXYD6 FZD1 GAB2 GABRA3 GABRD GABRP GAL GALNT12 GALNT16 GATA6 GBX2 GDAP1L1 GDF1 GDF10 GDNF GFOD1 GGT5 GIMAP6 GJC1 GK5 GKAP1 GLDN GLI3 GMDS GMNN GNAO1 GNAS GNAZ GNG8 GNLY GNRHR GORASP2 GPC2 GPR160 GPR171 GPR176 GPR20 GPR82 GPR83 GPX6 GRAMD1C GRAP GRIA2 GRM7 GRPR GUCY1A1 H1-0 H2BC26 H2BC5 H3C8 H4C1 H4C13 H4C2 H4C3 H4C4 H4C5 HABP2 HBG2 HCLS1 HCN1 HDAC9 HEPACAM HES2 HES4 HES6 HHATL HHIP HIVEP3 HK2 HLA-DQB1 HMGN4 HNRNPA3 HNRNPU HOXB3 HOXB4 HOXC10 HOXC8 HOXD8 HPS1 HRK HS6ST2 HSD17B12 HSD17B8 ID4 IDH2 IGDCC3 IGF2 IGFBP2 IGFBPL1 IGSF1 IGSF10 IL15 IL17RD IMPA2 INKA2 INSM1 INSM2 INSR IQGAP2 IRS2 IRX5 ISLR ISYNA1 IZUMO1 JARID2 JAZF1 JDP2 KALRN KBTBD11 KCNB2 KCNC1 KCNC3 KCNE4 KCNH7 KCNJ11 KCNJ8 KCNK17 KCTD12 KDM1B KIF19 KIF1A KIF21A KIF6 KIFC1 KLF13 KLF14 KLK13 KRT77 KRT8 KRTAP7-1 KSR1 KYNU LBR LCN1 LDB2 LDB3 LDHB LGALSL LGI1 LGSN LINGO2 LMCD1 LPAR6 LRAT LRRC17 LRRK2 LRRTM1 LSAMP LSM14A LSM14B LUZP4 LYN LYPD3 LYRM4 LZTS1 MAGEA1 MAGI1 MAK MAN1C1 MAPK14 MATN2 MBD2 MCAM MCHR1 MCOLN3 MED12L MERTK MEX3D MFAP2 MFAP4 MFHAS1 MGAT4A MIB1 MID2 MKRN3 MLN MLPH MLXIPL MMD2 MMP15 MOB3B MPDZ MPPED2 MRAS MRPL2 MS4A12 MSMB MSRB3 MTARC1 MUC19 MYB MYBL1 MYC MYCL MYCT1 MYEF2 MYL6 MYLIP MYO5C MYRIP NAA15 NACC1 NANOS1 NAT8 NAV2 NCAM1 NCKAP5 NDNF NEBL NEDD9 NEK3 NELL1 NELL2 NEUROD1 NEUROD2 NEUROD4 NEUROG2 NFE2L3 NGFR NHS NINJ2 NKAIN1 NKAPD1 NKD1 NOAZFP NOL7 NOTCH4 NOX4 NPPC NPTX2 NR2F1 NRCAM NREP NRG3 NRTN NRXN1 NSG2 NT5M NTNG1 NUCLEOLIN NUDT3 NUP153 NUP210 NYNRIN OCA2 ODAD2 ODAM OPRM1 OPRPN OR11G2 OR1A1 OR2W1 OR4C46 OR6A2 OSBPL6 OTOP1 OTUD3 OTX1 OXTR P2RY12 P3H2 PAG1 PAIP2B PAK1IP1 PARD6G PAWR PBX2 PCDH17 PCDH18 PCDH20 PCDHAC2 PCDHB12 PCDHGB2 PCDHGB4 PCDHGB6 PCGF1 PDE5A PDK1 PDLIM3 PELI2 PGF PHACTR1 PHACTR3 PHF21B PHGDH PHLDA3 PHLDB3 PHOX2B PHYHD1 PITX1 PKP2 PLA2G3 PLAC1 PLCB1 PLCE1 PLD5 PLEKHA6 PMAIP1 PMEL PNMA2 POLR1H POPDC2 POPDC3 POU2F1 POU2F3 PPEF1 PPFIBP2 PPM1J PRAC1 PRDM12 PRICKLE1 PRKCQ PRM2 PROSER2 PRP4K PRR3 PSIP1 PSTPIP1 PTCD3 PTER PTGIS PTK7 PTN PTPRO PTPRT PXDC1 PXDNL PXMP4 RAB11FIP4 RAB26 RAB3IP RAB6B RAD23A RADX RALGAPA2 RALGPS2 RANBP9 RAPGEF5 RASGRP1 RBM20 RBM24 RBMS3 RBP1 REC8 RECK REEP1 RELN RFLNA RFLNB RFTN2 RFWD3 RFX3 RFX4 RGMB RGS10 RGS16 RHBDL3 RIMKLA RIMS3 RIMS4 RIN2 RIOK1 RNASEL RNF112 RNF122 RNF138 RNF150 RNF152 RNF17 RNF182 ROBO1 ROR2 RPA4 RSPO2 RTKN2 RUNDC3B RUNX3 RYBP RYR2 S100B SALL1 SATB1 SBSPON SCD5 SCEL SCG3 SCGN SCHIP1 SCN11A SCOC SDC1 SELP SEMA3E SEMA4F SEMA6A SEPTIN11 SERBP1 SERPING1 SGIP1 SH2D3C SH3BGRL2 SH3RF3 SHF SIDT1 SINHCAF SIRPB2 SIRT5 SIX1 SKP2 SLAIN1 SLC14A1 SLC15A1 SLC17A1 SLC17A8 SLC18A3 SLC19A2 SLC25A13 SLC25A40 SLC25A6 SLC29A1 SLC2A2 SLC2A4 SLC35F1 SLC38A3 SLC46A3 SLC5A10 SLC6A19 SLC6A2 SLC6A3 SLC7A13 SLIT2 SLIT3 SLITRK1 SMCO4 SMIM3 SMOC1 SMYD1 SMYD3 SNAP91 SNCAIP SNRNP48 SOCS2 SORCS1 SORCS2 SORT1 SOWAHA SOWAHC SOX4 SOX8 SOX9 SPAG1 SPATA13 SPATA18 SPATS1 SPECC1 SPMAP2 SPOCK1 SPSB4 SPTLC3 SRCIN1 SRRM4 ST8SIA2 ST8SIA3 STARD9 SULT1B1 SUMO1 SUN5 SUSD2 SVIL SYNE2 SYNGR1 SYT1 SYT17 TAF8 TAGLN3 TBC1D9 TBX1 TBX15 TCF12 TCF15 TCF4 TCF7L1 TECTB TEK TESC TG TIAM2 TIMM50 TIMP3 TM4SF4 TMEFF1 TMEFF2 TMEM147 TMEM14B TMEM169 TMEM178A TMEM190 TMEM255A TMEM45B TMPRSS12 TNFRSF19 TNS3 TP73 TPRG1 TRDN TRHDE TRIB1 TRIM10 TRIM31 TRIM36 TRIM4 TRPA1 TSACC TSHZ3 TSPAN15 TSPAN18 TSPOAP1 TTC29 TTC9 TUBB TUBB2B TULP4 TWIST1 UBA2 UBE2E1 UCMA UCP2 ULBP3 UNC13A USH1C USP18 USP51 VASH1 VCAM1 VEGFD VGLL2 VLDLR WASF3 WFIKKN2 WNT3A WNT5B WRNIP1 WWC1 XKR5 YPEL1 ZBTB22 ZC3H6 ZDHHC13 ZDHHC22 ZFPM2 ZNF143 ZNF322 ZNF347 ZNF367 ZNF385B ZNF439 ZNF441 ZNF488 ZNF543 ZNF563 ZNF585A ZNF608 ZNF704 ZNF770 ZNF775 ZNF821 ZPLD1 ZRANB1 ZSCAN16 ZSCAN18

Column: cddis201384x7.xls-up-regulated_genes_IMR-32-Unnamed_5
Caption: Click here for additional data file
Genes (934): ABCC9 ABCG2 ABTB3 ACADL ACKR3 ACTG2 ACVR1C ADAMTS4 ADAMTS5 ADCY8 ADCYAP1 ADGRF1 ADGRG3 ADGRG5 ADGRG6 ADGRV1 AFF2 AGMAT AGPAT3 AGRN AHR AHRR AHSG AIF1L AJAP1 AKAP14 AKNAD1 AKR1C1 ALDH8A1 ALPK1 AMER2 AMPH ANGPT1 ANK2 ANKFN1 ANO3 ANO9 ANXA2 AOX1 APCDD1 APOA1 APOA5 APOL4 APOL6 AQP2 ARFGEF3 ARHGAP18 ARHGAP20 ARHGAP28 ARHGAP42 ARHGDIB ARHGEF15 ARHGEF7 ARL4D ARMCX1 ARMH4 ARSI ARSJ ARSL ART1 ASCL3 ASF1A ASGR1 ASTN1 ATP1B2 ATP2C2 ATP8A2 ATP8B4 AVPR1A AZGP1 B3GALT2 BACE2 BARHL1 BCAS4 BCL2L14 BCL6 BDKRB2 BEND7 BHLHE22 BHLHE40 BICD1 BIRC3 BMP5 BMX BNC2 BOLL BRINP2 BRINP3 BSPRY C1QL1 C1QL3 C1orf115 C1orf210 C1orf54 C22orf31 C2CD4C C8A C8orf34 C8orf48 CA12 CA2 CA8 CACNA2D3 CACNB2 CACNG2 CADM2 CALB1 CAMK2N1 CAMK4 CAMTA1 CAPS2 CASZ1 CBFA2T3 CCDC178 CCDC80 CCDC85A CCDC88A CCDC88B CCKAR CCL13 CCL15 CCL2 CCL3L3 CCM2L CCN1 CCNA1 CCR8 CD109 CD207 CD27 CD34 CDH10 CDH15 CDH6 CDH7 CDK14 CDK15 CEACAM1 CEACAM7 CECR2 CELSR3 CEMIP CEMIP2 CEP85L CFAP300 CFAP91 CHAT CHL1 CHMP1B CHRM3 CHRNA3 CHST1 CHST6 CLDN10 CLDN14 CLEC14A CLU CNGA3 CNN2 CNR1 CNTN3 COBLL1 COL11A1 COL12A1 COL14A1 COL1A1 COL1A2 COL25A1 CORO2B COTL1 COX4I2 COX6A1 COX6B2 CPN1 CPN2 CPS1 CPXM2 CRABP1 CRHR2 CRISP2 CRISPLD2 CRX CRYBG3 CRYM CSF3 CSRP1 CXCR2 CYB5R2 CYP26A1 CYP3A43 CYRIA CYTIP CYYR1 DAND5 DCHS2 DCX DDAH1 DEFB123 DENND2C DERA DGKG DIRAS3 DLC1 DLG2 DLK1 DLX2 DLX3 DLX4 DMC1 DMRTA1 DNAAF11 DNAH3 DNAH7 DNAJA4 DNAJC15 DNER DOCK9 DOK5 DPF3 DPYSL3 DRAM1 DRAXIN DRC10 DRC11 DSCAM DTNA DUSP23 EBF1 EBF2 EBF3 EBI3 ECE2 EDN2 EFEMP1 EFNB2 EGFLAM EGLN3 ELFN2 ELOVL2 EMILIN2 EMP3 EMX2 ENOX2 ENPP1 ENTREP1 EPHA3 EPHA5 EPHB6 EPHX2 EPHX4 EPPK1 EPS8 EPS8L1 ERBB4 ERICH5 ESRRG ETAA1 ETV5 EVA1C EYA2 F11 F2RL3 FAM110C FAM111A FAM162B FAM20A FAM241A FAM43B FAM50B FASLG FAT3 FBLIM1 FBN2 FBXO2 FCRL2 FGF12 FGF13 FGF5 FGF9 FGFRL1 FGL1 FILIP1 FLT4 FMN1 FNDC5 FOXD1 FOXG1 FOXJ2 FRMD4A FSCN3 FSTL4 FSTL5 FUT1 FZD10 GABRE GABRG2 GABRQ GALNT9 GALR1 GAPT GAREM1 GAS1 GBA3 GCA GCHFR GFI1B GFPT2 GFRA1 GKAP1 GLCE GLDC GLDN GLI3 GLP2R GLRA1 GLRA3 GNG8 GNGT1 GPM6A GPR108 GPR143 GPR158 GPR22 GPR26 GPR32 GPR37 GPR39 GPR4 GPR83 GRAMD2B GRB10 GREB1L GRIA3 GRIK2 GRM1 GRM5 GRM7 GSG1L GUCY1A2 GULP1 GXYLT2 GYPE H1-3 H2AJ H2BC3 H3C8 HCN1 HCRTR1 HECW1 HERC5 HES2 HES4 HFE HHIP HIF1A HLA-DOB HLA-DQB1 HLA-DRB5 HMGCLL1 HNMT HOOK1 HOXA10 HOXC10 HOXC5 HOXC8 HOXC9 HS3ST4 HS3ST5 HS6ST3 HSD11B2 HSPA12A HSPA2 HSPG2 HTR3A HTRA1 IFI16 IFI44 IFI44L IGF2BP2 IGFBP5 IGFBP7 IGSF1 IGSF11 IGSF21 IKZF2 IL10RA IL12RB2 IL13RA1 IL17RD IL18RAP IL1RAP IL1RAPL2 IL1RN IL2RG IL4R IL5RA IMPG2 INAVA INHBA INHBB INHBE INS IQSEC3 ISG15 ITGA2 ITGA6 ITGA8 ITPKB ITPR2 JCAD JHY JPH2 KBTBD2 KCNA2 KCNA4 KCNB2 KCNC2 KCND2 KCNH3 KCNIP1 KCNJ12 KCNJ6 KCNMB3 KCNN1 KCNS2 KCNS3 KDR KHDC1 KIAA0408 KIAA0513 KIF19 KIR2DS1 KIRREL1 KIRREL2 KLHDC8A KLHL14 KLHL36 KLK6 KREMEN1 KRT28 KRT32 KRT74 KRTAP1-5 KRTAP13-1 KRTAP4-8 KRTAP9-2 KRTAP9-9 LACC1 LAIR1 LAMA1 LAMP3 LATS2 LAX1 LBH LCE2B LDAF1 LEMD1 LEPR LIFR LIPG LPL LPP LRATD2 LRFN1 LRIG3 LRP10 LRRC1 LRRC17 LRRC3 LRRC43 LRRCC1 LRRN1 LRTM1 LSAMP LTB LTBP2 LY6H LYPD2 LYPD5 MAGEA10 MAN1A1 MARCHF4 MCCD1 MDGA1 MEFV MEIS1 MEST MFNG MGAM MGARP MGAT4C MGP MGST1 MICB MLANA MLN MMD2 MOG MORC4 MPO MPPED1 MPV17L MRGPRX2 MS4A6A MS4A7 MT1F MTUS2 MUC5AC MXRA5 MYBPC3 MYC MYD88 MYH7 MYLK MYO16 MYO5B MYO5C MYOZ3 NALCN NAP1L2 NAPSA NAV3 NBL1 NCF1 NDNF NDRG2 NDST3 NEGR1 NETO1 NEUROD1 NEUROD2 NEUROD6 NFIA NGFR NHLH1 NHS NHSL1 NHSL3 NID1 NKAIN4 NKD2 NLRC5 NME9 NMU NMUR2 NNAT NNMT NPHP1 NPNT NPSR1 NPTX1 NPY NRG1 NRN1 NRROS NRXN1 NRXN3 NT5C1B NTN4 NTS NUAK1 NUP62CL NXPH3 NYAP2 OASL ODAD2 OLFML2B OPALIN OPHN1 OPRK1 OR10A2 OR10H1 OR10H3 OR10H4 OR10J1 OR10T2 OR12D3 OR1A1 OR1A2 OR1L3 OR2H2 OR2J2 OR2T8 OR2V2 OR2W1 OR2W3 OR51B5 OR51E2 OR51G1 OR5T2 OR7D4 OR8K3 OR8U1 ORC5 OSBPL3 OXR1 P2RY12 PADI2 PADI3 PADI4 PAG1 PARM1 PARP8 PAX1 PAX9 PBOV1 PCDH17 PCDH7 PCDHB10 PCDHB11 PCDHB13 PCDHB16 PCDHB2 PCDHB8 PCDHB9 PCDHGA11 PCDHGA12 PCDHGA2 PCDHGA3 PCDHGA7 PCDHGB1 PCDHGB2 PCDHGB3 PCDHGB4 PCGF5 PCSK2 PCSK9 PDCL2 PDE11A PDE1A PDE4B PDE4D PDE5A PDE6H PDGFC PDGFRL PDLIM1 PDLIM5 PDZD2 PECAM1 PERP PGCKA1 PGF PGGHG PGLYRP4 PHLDA1 PHLDB2 PID1 PIK3CD PITPNM2 PKIA PLA2G12B PLA2G3 PLAAT1 PLAAT3 PLAC9 PLAU PLCE1 PLCG2 PLCXD3 PLD5 PLEKHA5 PLEKHF2 PLEKHG1 PLK2 PLOD2 PLPP4 PLSCR4 PLXNA2 PLXNA4 PNPLA4 POPDC1 PPM1J PPP1R14A PPP1R17 PPP1R1B PPP2R2C PRAME PRAMEF18 PRF1 PRKCH PRL PRODH2 PROM1 PRSS12 PRTFDC1 PRY2 PSG11 PSKH2 PTCH2 PTER PTGER3 PTHLH PTN PTPN3 PTPRF PTPRK PTPRM PTPRO PTX3 PXDC1 QKI QPCT R3HDML RAB26 RAB31 RAB3IP RAI14 RALGAPA2 RALGPS2 RAPGEF5 RASEF RASIP1 RASSF2 RBFOX1 RBM24 RBP4 RBP7 RELN RERG RET RFTN1 RGS16 RHBDL3 RHOC RHOU RIMKLB RIN3 RIPOR2 RNF144B RNF182 RNF217 RORB RPRM RSPO3 RTL5 RUBCNL RUNDC3B S100A10 S100A11 S100A6 SAG SALL4 SAMD7 SASH1 SCEL SCRG1 SDS SEC16B SEC24D SECTM1 SELENBP1 SEMA5B SEPTIN6 SERINC2 SERPINA2 SERPINB6 SERPINB7 SERPINE1 SERPING1 SFTPA1 SGK1 SGK3 SGPP2 SH3GL2 SHC3 SHC4 SHISA2 SHISA5 SHISAL1 SHROOM2 SIGLEC5 SIX1 SIX4 SIX6 SKAP2 SLAIN1 SLC12A7 SLC15A1 SLC17A3 SLC18B1 SLC19A3 SLC1A1 SLC22A2 SLC24A2 SLC24A3 SLC24A4 SLC25A43 SLC26A3 SLC26A4 SLC27A2 SLC28A1 SLC2A4RG SLC35F1 SLC37A1 SLC43A3 SLC44A3 SLC47A1 SLC6A16 SLC6A7 SLC8B1 SLC9A2 SLITRK1 SLITRK4 SLITRK5 SMG6 SMPDL3B SMTNL2 SNCAIP SNX10 SORBS1 SORCS3 SOSTDC1 SOWAHA SPAG16 SPAG6 SPAM1 SPATA16 SPATA31E1 SPIN3 SPINK2 SPINT1 SPMIP5 SPON2 SPRY1 SPSB1 SRPX SST ST6GALNAC5 ST8SIA4 STAB2 STC1 STOX1 STX3 STX7 SUSD2 SV2B SYCP2L SYCP3 SYDE1 SYK SYNGR4 SYNPO2 SYT13 SYT6 TAAR8 TAFA2 TAFA3 TAFA4 TAT TBX1 TBXA2R TCEA3 TCERG1L TCP10L TENM2 TESC TESK2 TFAP2A TH THBS4 THSD4 THSD7B TIAM2 TIGIT TJP3 TLCD4 TMCO4 TMCO5A TMEFF2 TMEM132C TMEM171 TMEM176A TMEM200A TMEM255A TMEM54 TMPRSS13 TMPRSS15 TMSB4X TMSB4Y TNC TNFRSF11A TNFRSF1A TNMD TP53I11 TPH2 TREH TRIM36 TRIM58 TRIM7 TRMT9B TRPC3 TRPS1 TSPAN12 TSPYL5 TUBA4A TUFT1 UGT8 UMODL1 UNC93A UST VAV3 VCAM1 VCAN VEGFD VGLL3 VIM VRK2 WAS WDR72 WFDC11 WIPI1 WLS WNT5B WWC2 XIRP1 XIRP2 XYLT1 YAP1 ZBTB46 ZDHHC19 ZDHHC23 ZIC3 ZMAT1 ZNF114 ZNF135 ZNF154 ZNF233 ZNF300 ZNF385D ZNF439 ZNF608 ZNF671 ZPBP

Column: cddis201384x7.xls-down-regulated_genes_IMR-32-Unnamed_5
Caption: Click here for additional data file
Genes (508): ABCA1 ABCC3 ABHD14B ABL1 ABRAXAS1 ABTB2 ACOT4 ACP5 ACSS1 ACVRL1 ADAMTS10 ADAMTS12 ADM ADRA2A AFAP1L1 AGK AGTR1 AHNAK AHNAK2 AIFM2 ALPL AMT ANAPC1 ANKRD35 ANPEP ANXA8 AP1S2 AP5Z1 APOBEC3C APOBEC3F APOC1 APOL3 AQP1 ARHGAP22 ARHGAP24 ARHGAP31 ARHGAP6 ARHGDIG ARHGEF26 ARID5B ARVCF ASIC4 ATG16L2 ATG9B ATP11A ATP1A2 ATP6V1B1 ATP6V1C2 B3GALT1 BAMBI BANK1 BAZ2B BBS9 BDKRB1 BHLHE41 BMP2K BMPR1B BOC BTN3A3 C1QTNF1 C1QTNF6 C1orf94 C2 C2CD2L C8orf34 CAMKK1 CAMKMT CARD11 CATSPERE CBL CCDC102B CCDC57 CCDC66 CCK CD33 CD6 CDC42BPG CDH11 CFAP251 CFAP53 CFAP69 CFAP92 CFHR1 CGNL1 CHRM2 CIB4 CLMP CMTM1 CMTM2 CNTNAP2 CNTNAP4 COL22A1 COL5A1 COL6A1 COLEC12 CRIP1 CRIPTO CRYGC CRYGD CTAG1A CTSH CX3CL1 CXCL12 CYP1B1 CYP2E1 DAAM2 DCAF8 DEFA1 DENND2D DES DGAT2 DGKB DGKH DKK1 DLEC1 DLGAP1 DMGDH DMXL1 DNAJC5B DOK7 DPT DRC3 DRD2 DSEL DTX2 DUSP2 DYNC1I1 DYSF EFCC1 EGR1 EGR4 ELMO1 ELN ENPP2 ENTPD5 ERAP1 ERICH3 ESPNL ETS1 EVC2 F10 FAAH FAM110D FAM135B FAM76A FBLN2 FBN1 FER1L5 FGF10 FGFR1 FGFR2 FHIT FLI1 FLRT1 FMOD FOSL2 FOXC1 FOXJ1 FOXO1 FST GABRB1 GABRG1 GABRG3 GADD45B GAGE7 GALC GALNT18 GAS7 GASK1B GATA4 GBGT1 GDF10 GDF15 GFRA3 GGACT GJE1 GKN2 GLB1L3 GLRA2 GPC5 GREM2 GRIK4 GRIN1 GRM4 GSC GSPT2 GSX2 H1-5 H2AC18 H2AC4 H2AC6 H2AC8 H2BC26 HAND1 HDAC9 HEG1 HES1 HEXD HIF3A HIPK3 HLA-A HLA-DMA HRH1 HS3ST3A1 HS3ST3B1 HSPA12B HSPA1A HSPA1L HTR1E HTR4 ICAM2 ICAM5 IGFBP3 IGFBP4 IL4I1 INSM2 IP6K2 IRF2 IRF5 ISLR IZUMO4 JADE2 JAG1 JSRP1 KAZALD1 KCNAB2 KCNE1 KCNJ9 KCNK6 KCNQ1 KCTD16 KIAA0825 KIF25 KIF26B KIZ KLF11 KLF2 KLF4 KLF6 KLHDC9 KLHL3 KLK1 KMT2A KRT17 KSR1 LAMP5 LGALS3 LGALS3BP LGALS8 LGR4 LHFPL1 LHFPL6 LHX6 LIX1 LMOD3 LNPEP LPCAT2 LRRC4C LRRN4 LRRTM1 LSP1 LTBP1 LTBR LUM MAFB MAJIN MAMLD1 MAN1C1 MAOA MARCHF8 MAST4 MATN4 MCUB MEGF6 MFAP2 MINDY1 MKRN3 MLH3 MLLT6 MME MMP2 MORN1 MPIG6B MR1 MRC2 MSX2 MTMR10 MUC4 MYL3 MYO10 MYOF N4BP2L1 N4BP3 NDRG1 NEK8 NELL1 NEU4 NGF NIPSNAP3B NLGN1 NLRX1 NOTCH4 NPAS2 NPR3 NPW NRP1 NRP2 NSD3 NUDT13 NUP153 NUPR1 NYAP2 OAS1 OLFM3 ORAI3 P3H2 PAGE1 PAGE2 PAGE2B PAGE5 PALM2AKAP2 PARP12 PARP3 PARP4 PATJ PCDH9 PCOLCE PCSK6 PDE3A PDE6B PDGFRB PDIA2 PER3 PGAM2 PGM5 PHKA1 PIEZO1 PITPNC1 PLB1 PLD1 PLIN1 PLLP PLP1 PLPP3 PLXNA1 PLXND1 PMP22 PNCK POGLUT3 POTEE PPFIBP2 PRDM15 PRICKLE2 PRKCB PRKD1 PRKN PRR16 PTCHD1 PTK6 PTPN14 PTPN5 PTPRD PTPRE QTGAL RAB3IL1 RAB7B RAD9B RAI2 RAP1GAP2 RAPGEF3 RASGRF2 RBMY1B RBMY1E REST RHBG RHOJ RILP RIPOR2 RIT2 RNF207 RNF213 ROR2 RPH3A RPH3AL RPP25 RSPO1 SACK1F SAMSN1 SARDH SCARA3 SCGB1D1 SCGN SCML4 SELENOP SEMA5A SEMA7A SERINC5 SFRP5 SGCD SHISA3 SHOX2 SIPA1L2 SIX3 SLC12A5 SLC12A8 SLC23A3 SLC29A3 SLC2A4 SLC60A1 SLC6A9 SLC7A7 SLC9A9 SLITRK6 SMAD3 SMOC2 SNAI1 SNED1 SNTB1 SNTG1 SOCS3 SORBS2 SORCS2 SOX2 SOX6 SOX8 SOX9 SP5 SPAG8 SPATS1 SPDYA SPHK1 SPOCD1 SPOCK1 SPRY4 SPTB SPTSSB SRGAP3 ST6GAL2 STARD8 STK32A SUCLG2 SYNPO SYT9 TAC3 TAGAP TAGLN2 TBX15 TBX5 TCEAL2 TDRD12 TEKT3 TEKT4 TES THSD7A TIGAR TLE6 TM4SF1 TMEM100 TMEM106A TMEM108 TMEM119 TMEM204 TMPRSS6 TNNI3K TNRC6C TPO TRAF1 TRIM14 TRIM47 TRIM59 TRIM73 TRIP6 TSC22D1 TSHR TSHZ2 TSPAN2 TSPYL2 TSTD2 TTC12 UNC5D UTRN VASN VIP VMO1 VPS53 VSNL1 VSTM4 WDFY4 WNK2 WNK4 WNT4 XAF1 XAGE1B YLPM1 ZBTB41 ZC2HC1C ZDHHC22 ZFP36L1 ZMAT4 ZNF19 ZNF235 ZNF385B ZNF503 ZNF556 ZNF630 ZNF783 ZP1 ZYG11A

Column: cddis201384x3.xls-Sheet1-Unnamed_1
Caption: Click here for additional data file
Genes (33): HOXA10 HOXA13 HOXA2 HOXA3 HOXA4 HOXA5 HOXA6 HOXA7 HOXA9 HOXB13 HOXB2 HOXB3 HOXB4 HOXB5 HOXB6 HOXB7 HOXB8 HOXB9 HOXC10 HOXC11 HOXC12 HOXC13 HOXC4 HOXC5 HOXC6 HOXC8 HOXC9 HOXD10 HOXD12 HOXD3 HOXD4 HOXD8 HOXD9

Column: cddis201384x6.xls-RT-PCR-Supplementary_Table_S5
Caption: Click here for additional data file
Genes (14): BAX CD44 DNER MAP2 NEFL NEFM NGFR NNAT NTRK1 NTS OPHN1 PTN REST SNPH

Column: cddis201384x2.xls-prognostic_markers-Unnamed_1; cddis201384x2.xls-EFS-Unnamed_1; cddis201384x2.xls-OS-Unnamed_1
Caption: Click here for additional data file
Genes (39): HOXA1 HOXA10 HOXA11 HOXA13 HOXA2 HOXA3 HOXA4 HOXA5 HOXA6 HOXA7 HOXA9 HOXB1 HOXB13 HOXB2 HOXB3 HOXB4 HOXB5 HOXB6 HOXB7 HOXB8 HOXB9 HOXC10 HOXC11 HOXC12 HOXC13 HOXC4 HOXC5 HOXC6 HOXC8 HOXC9 HOXD1 HOXD10 HOXD11 HOXD12 HOXD13 HOXD3 HOXD4 HOXD8 HOXD9
